Paper: PMC9524076
Source: Rummagene, which extracts columns of genes from supplementary tables. Genes are given as human symbols even where the study used another organism, and not in the table's order.

Column: 13020_2022_671_MOESM1_ESM.docx-0-NO_Gene_Name_1; 13020_2022_671_MOESM1_ESM.docx-0-Unnamed_7
Caption: GSDMC, GSDMD and GSDME have been reported to trigger pyroptosis via their pore-forming activities [**1**]  Additional file 1: Table S1 The overlapped targets between NC and lung cancer. Fig. S1 A–C GSDMC, GSDMD and GSDME protein expression were analyzed by Western blotting. D WB analyses of GSDMC, GSDMD and GSDME in lung cancer cell lines and BEAS-2B cell line. Protein levels are expressed as mean ± SD (n=3). Fig. S2 H1688 or A549 cells were transfected with siRNA targeting caspase 3 (siRNA-cas3-1/2/3) or control siRNA for 24 h. Fig. S3 A Body weight of H1688 xenograft mice during the 20 days’ treament (presented as mean ± SD, n=5). B HE of hearts, livers, spleens, lungs, kidneys and tumors at the end of experiment. Scale bar=50 μm. Fig. S4 A Body weight of A549 xenograft mice during the 20 days’ treament (presented as mean±SD, n=5). B HE of hearts, livers, spleens, lungs, kidneys and tumors at the end of experiment. Scale bar=50 μm
Genes (23): ACTA2, ASCL1, BCL6, CA9, DAPK1, FSCN1, GADD45A, GDF15, GNAQ, GRB2, GSK3B, HPGD, KDM4C, MYB, NAT1, PARN, PIK3CB, SERPINB5, TAP1, TCF7L2, VDR, WRN, XPC

Column: 13020_2022_671_MOESM1_ESM.docx-0-NO_Gene_Name_3
Genes (35): AREG, AURKA, BARD1, BMP6, CADM1, CEACAM6, CHEK2, CREBBP, CYP1B1, CYP2D6, DHFR, DPYD, EHBP1, EPHA2, HDAC1, HERC2, IGF2R, IGFBP3, MSMB, MTOR, MUC16, MYCL, PIK3CA, PIK3CG, PLA2G2A, PRKCA, PTGS2, RPS6KB1, RS1, SERPINA3, SETD2, SNAI2, THBS1, TOP1, YAP1

Column: 13020_2022_671_MOESM1_ESM.docx-0-NO_Gene_Name_4
Genes (23): AURKA, BARD1, CEACAM6, CHEK2, CREBBP, CYP1B1, DPYD, EHBP1, HERC2, IGF2R, IGFBP3, MSMB, MTOR, MUC16, PIK3CA, PLA2G2A, PRKCA, PTGS2, SERPINA3, SETD2, SNAI2, TOP1, YAP1
